Paper: PMC5441066
Gene lists read by software from the paper's tables and supplementary files (Rummagene). Names were converted to human gene symbols, whatever the organism studied; row order is not kept.

Column: 13567_2017_Article_437.nxml--Gene
Caption: Transcripts specific for the genes CXCL8, IFITM3, IFNA, IFNB, IFNG, IL**1**  Primer details and qPCR conditionsCXCL8GAPDHbHPRTbIFITM3IFN-αIFN-βIFN-γIL1BIL6IL10IL12BIL17APPIAbRPL32bSPP1STINGTGFB1TLR2TLR4TNFAYWHAZb
Genes (18): TLR2 STING1 IFITM3 CXCL8 HPRT1 GAPDH YWHAZ SPP1 IL6 TLR4 TGFB1 IL17A PPIA IL10 IL1B RPL32 IL12B TNF

Column: 13567_2017_437_MOESM1_ESM.xlsx-Blad1-Unnamed_0
Genes (89): JAK2 FASLG IL17F IL13 TBX21 IL17A NLRP3 NOD1 VEGFA IFIT1 TLR7 CD40LG CTSS IFNA2 CD80 MX1 CD40 PTX3 NFKBIA TLR8 CSF2 CCR5 TLR5 TRAF6 MYD88 APCS RORC IL6 ICAM1 CXCR3 IL21 RAG1 TLR9 STAT6 FOXP3 CXCL10 SPP1 CCR4 CD86 IL22 S100A8 TNF C3 CCR8 RIGI TGFB1 IFNGR1 TLR6 GATA3 IL4 IFNAR2 C5AR1 IL1A CCL2 IRF1 SLC11A1 CXCL8 IL2 IL26 TLR4 CCR1 LGALS3 TLR2 CCL5 IRF7 IL5 CCR6 TLR1 NFKB1 TYK2 CASP1 STAT1 IL1B TSLP STAT3 TICAM1 MAPK1 OAS1 LYZ STAT4 IL12A IRF3 CXCL2 IFNG TLR3 IL18 IL10 IL12B CRP

Column: 13567_2017_437_MOESM1_ESM.xlsx-Blad1-Unnamed_8; 13567_2017_437_MOESM1_ESM.xlsx-Blad1-Unnamed_16
Genes (87): PTX3 CCR1 IL1B IL2 GATA3 STAT1 C3 TYK2 TLR9 IL12A TRAF6 ICAM1 IFNGR1 TGFB1 CSF2 IFNA2 LGALS3 TLR8 CTSS C5AR1 IL21 CCL2 CRP RORC IL17F NOD1 FOXP3 SLC11A1 IFNAR2 TLR4 MYD88 CD40 IL17A CD40LG IL12B CCR6 JAK2 NLRP3 IL18 VEGFA CASP1 STAT3 CCR4 RAG1 CCR8 CXCL8 TICAM1 IL4 TLR6 OAS1 LYZ MAPK1 CCL5 TLR7 IL5 TLR3 CCR5 IL10 CXCL2 TLR2 CXCL10 CXCR3 STAT6 IL6 CD86 IFIT1 IL13 MX1 IL22 TBX21 TSLP IL1A S100A8 TLR5 APCS IFNG TLR1 STAT4 SPP1 NFKB1 IRF1 IRF7 FASLG IRF3 NFKBIA TNF IL26
